Paper: PMC10291128 (part 1 of 5)
Source: Rummagene, which extracts columns of genes from supplementary tables. Genes are given as human symbols even where the study used another organism, and not in the table's order.

Column: Table_8.xlsx-T1D-e-MAGMA_result-Unnamed_1
Caption: Click here for additional data file
Genes (518): PFKFB3, SP2, POU5F1, STRN4, LIF, H2BC15, C6orf136, SLC1A5, GSDMB, CTLA4, DDX39B, MYL6B, ABCF1, CTSB, NCR3, ASCC2, HOXA6, TIPARP, GPANK1, PA2G4, SPNS1, SH2B1, BRD2, CCDC88B, ATF6B, ANKRD52, NEFH, ANAPC7, MADD, SLC41A1, C1QTNF6, HMGN4, ZBTB12, HOXB3, ATP6V1G2, H4C11, SUOX, WHR1, AIF1, TMPRSS3, TRPV4, ZGLP1, GABBR1, ZKSCAN4, SIKE1, TRIM27, CSNK2B, SLC17A1, MAPK14, COL11A2, AP4B1, PRR15L, AGPAT1, SCAND3, RABEP2, VARS2, ACAD10, RGS1, MSL1, DCLRE1B, CTRB2, KRT24, RSBN1, C4A, IKZF3, MTCH2, PGM1, HECTD4, ZPBP2, PTPN22, FDFT1, PSORS1C2, CDK2, FUBP1, GSDMA, RING1, AGER, ZSCAN16, ACBD4, C4B, NELFE, CSF3, SP6, PTEN, RBM17, SPTBN1, CTSH, BAK1, HOXA9, SLC35G5, HLA-DMA, H2BC13, BLTP1, CLEC16A, SKAP2, PSMD3, CAMSAP2, DAXX, H2BC7, SULT1A2, LRRC46, ZSCAN23, H2BC12, GRB7, IL15RA, RPS26, HLA-DOA, ORMDL3, HLA-DPB1, BBS7, PHETA1, BRIX1, KANSL1, COPZ2, SMARCE1, LAT, SOX7, AP4M1, SLC1A2, FAM167A, EHMT2, MTG1, CUX2, UGT3A1, HLA-B, HLA-A, CELF1, PPP1R11, IL27, TMEM170A, ATP2A1, VPS29, TRIM39, ZFP57, M6PR, PPP1R18, ZNF165, PHF1, DDAH2, HOXB4, TRIM38, CLPSL2, SLC25A37, CENPO, TULP1, MTMR3, FKRP, C17orf58, RPS18, OR2J2, PBX2, PPT2, DNAH1, GPN3, TAP2, MLN, RPS6KA4, SKAP1, ENTPD4, ATAT1, BACH2, ROR1, H4C5, SSTR3, HIPK1, RNF39, ATP5MF, BTN3A1, UTP11, SH2B3, LTA, FDX2, RIPOR2, LSM2, SLC16A10, SLC8B1, TM9SF2, AKAP11, RAD9B, UBASH3A, C2, TUFM, SGF29, C11orf21, H4C2, FHL3, ACAP1, H2AC6, ITPR3, ZBTB22, HOXA3, HLA-G, ERP29, CDK5RAP3, RAD1, FAM216A, TAGAP, UQCR10, LY6G6D, TRIM15, HOXA4, TAP1, TRIM26, CFDP1, BRAP, TSFM, NEU1, VPS52, TRIM39-RPP21, ERBB2, GPR183, ZSCAN26, IKZF4, DPP7, MTF1, DHX16, PTPN11, CD226, IZUMO1, H2BC14, DEFB134, DOK6, SLC45A3, ATP2A2, LEMD2, LST1, TRIM31, BMP8A, SYNGAP1, DXO, MPIG6B, SEC14L3, DCTN2, TRIM33, HSPA1B, ZC3H10, PABPC4, HLA-DRB5, RNLS, PACSIN3, CYP21A2, FNBP4, ATP23, SLC17A3, HMGA1, ATG13, PHTF1, GRM4, BTN2A1, H1-5, SACK1E, GPR18, CLPSL1, ARHGAP9, HLA-DOB, FOSL2, RBPJ, CLPS, PPAN, MDK, THOC5, ABHD16A, DOCK9, ZNF184, FUT2, HFE, HOXA7, ARHGAP27, CYP27B1, CNPY4, HLA-DMB, H2BC8, NOTCH2, ICAM5, RGL2, NIPSNAP1, PGAP3, INPP5B, POLR1H, PRRC2A, SNX11, PFKL, PRR3, H4C12, DAP, TAPBP, FKBP2, HOXA1, DDR1, SRPK1, LTB, IER3, C6orf47, BTN1A1, MRPS18B, PSORS1C1, NRM, LY6G5B, PNMT, KRT222, HSD17B8, PDE4A, HLA-DQA2, APOM, TRIM40, HLA-E, TUBB, NKAPL, SND1, MICB, SYT6, EEF1AKMT3, LY6G5C, HSPA1L, MTMR9, DNAJC27, ADCY3, TMC6, LY6G6C, ZNF322, FLOT1, NOTCH4, SFTA2, MSH5, ERBB3, SEC14L6, TNF, CCHCR1, SLC44A4, IL2RA, RMI2, LY6G6F, NAA25, HLA-DQA1, CLEC2B, H1-2, SAPCD1, SLC39A7, BATF3, CRHR1, NUPR1, H2BC5, AIRE, PNPO, MAN1B1, RNF5, MAS1L, CYP2E1, RASIP1, FKBPL, B3GALT4, MACF1, CABP7, MYL2, CLN3, TBC1D4, PLEKHM1, WDR46, MAL2, VWA7, MDC1, MAMSTR, SLC26A8, CLEC1A, NFKBIL1, AGO4, HLA-DQB2, LRIG2, RAB5B, HLA-C, NFATC2IP, SCRN2, H2BC11, HLA-DQB1, MAPKAPK5, ZNF311, OLFML3, HOXA2, ZSCAN31, CENPW, MOG, HVCN1, ALDH2, AFMID, ABT1, TH, TSBP1, RASGRP1, DLK1, H2BC6, RXRB, CARMIL1, NFE2L1, SF3A3, CBX1, TCF19, ZSCAN9, HSPA1A, RIN3, TCAP, KIFC1, NEIL2, TSLIG3B, CACNB1, H3C10, PRKD2, MAGI3, LIPJ, VARS1, OR2H2, SPRN, BCAR1, IL40, SYNGR2, MICA, OR14J1, PPP1R10, MUC21, PRSS16, UBAC2, BCL2L15, GMNN, HLA-DPA1, GTF2H4, BTN3A3, CD69, PSMB8, H2BC9, MRPL10, IP6K3, H4C9, GNL1, PSMB9, TMEM229B, H4C8, MUC22, CFB, CCN3, KLRG1, PGBD1, PPP1R1B, BTN3A2, EIF5A, HLA-DRB1, PPP1CC, NEMP1, SULT1A1, STAT6, ZKSCAN8, ZKSCAN3, KEAP1, NTN5, COLEC10, BAG6, PHC1, OXCT2, TCTN1, H3C6, PZP, SCGN, CDC37, METTL1, APOBR, GDF11, MUCL3, C1QTNF4, MSRA, ATXN2L, DNAJC4, ZNF391, HLA-DRA, TRIM10, HLA-F, SPRYD4, RPP21, CFAP410, PPP1R14B, HPCAL4, SOCS1, SLC17A4, S1PR5, ZSCAN12, GLTP, IFT81, UBD, SKIC2, C6orf15, CASC3, ZMAT5, CLIC1, PRRT1, H3C12, MED24, H2AC12, EGFL8, CCDC63, TYK2, MAPK13, UMOD, CUTA, BTNL2, BLK, HOXB2, UQCC2, CDSN, ITGB7, H2BC1, TNXB, HOXA5, GPSM3, BTN2A2, CFAP57, SBK1, TMEM116, AFF3, GLIS3, PTPN2, ICOSLG

Column: Table_8.xlsx-Adipose_Subcutaneous-Unnamed_1
Caption: Click here for additional data file
Genes (194): GABBR1, HLA-E, TYK2, PSORS1C2, PACSIN3, ATF6B, SLC25A37, TUBB, CLIC1, FHL3, NAA25, HLA-DPA1, PHC1, CDK5RAP3, RPS26, H4C9, SLC45A3, M6PR, BTN2A2, ATP6V1G2, DDX39B, CLEC16A, RXRB, C2, IKZF4, PSMB8, ZBTB12, LY6G5B, RPS18, ZNF311, UQCR10, TAPBP, ATAT1, SFTA2, HLA-DQB2, ZFP57, ZKSCAN8, VPS29, TSFM, MED24, MICA, NCR3, HOXA9, HLA-DQA1, DHX16, HLA-A, PSORS1C1, CAMSAP2, CFDP1, SMARCE1, MSH5, SGF29, POLR1H, KLRG1, PRRT1, TCF19, RNF39, FKBPL, BAK1, AIF1, LEMD2, THOC5, CYP21A2, MTMR3, HLA-DQA2, HOXA4, DXO, CENPW, HMGN4, FKRP, BTN3A2, MTG1, HLA-DRA, OLFML3, SNX11, HLA-F, SP6, CSNK2B, B3GALT4, ZNF391, NFATC2IP, BLTP1, PRSS16, LSM2, TMEM116, APOM, APOBR, BAG6, PRRC2A, TRIM39, LAT, DDAH2, MAS1L, HSD17B8, H2BC11, HLA-DRB5, SIKE1, RGS1, ORMDL3, VARS2, NRM, PFKL, HLA-B, SCGN, ABCF1, ZNF322, TMC6, HLA-DQB1, PNPO, AIRE, BTN2A1, HLA-DOA, BTN3A3, PBX2, TAP1, ZSCAN9, FAM216A, CASC3, CCDC88B, HLA-DMA, C4A, NFKBIL1, UTP11, MAGI3, NELFE, ZSCAN31, HLA-C, AGER, SULT1A1, GSDMA, GPANK1, SULT1A2, MAPKAPK5, HLA-G, PPP1R18, POU5F1, LY6G5C, PPP1R11, TRIM27, ATP23, ITPR3, TRIM39-RPP21, CCHCR1, RMI2, NOTCH4, PSMB9, H2BC12, SUOX, SKIC2, ZBTB22, MICB, HLA-DOB, ABHD16A, NKAPL, BRD2, ZSCAN16, PPP1R14B, DCLRE1B, BTN3A1, ZSCAN23, PABPC4, FLOT1, ZNF165, C4B, COL11A2, UBASH3A, SH2B1, IER3, WHR1, EEF1AKMT3, ATXN2L, HOXA7, TAP2, PPT2, TRIM26, RPP21, DAXX, ABT1, HECTD4, ALDH2, HLA-DRB1, ZKSCAN3, UQCC2, HLA-DPB1, SYNGR2, LST1, RING1, SCRN2, TUFM, MDC1, PRKD2, WDR46, ZSCAN26, NIPSNAP1

Column: Table_8.xlsx-Adipose_Viscera-Unnamed_1
Caption: Click here for additional data file
Genes (154): POLR1H, ORMDL3, PRKD2, GTF2H4, MUCL3, TMEM116, ZKSCAN4, RING1, TRIM31, SUOX, SULT1A1, BMP8A, TAPBP, FLOT1, HLA-C, PABPC4, ATP6V1G2, CDK5RAP3, PSORS1C2, LY6G5B, ZNF311, ZNF165, ATF6B, DCLRE1B, BAK1, PSORS1C1, BAG6, SCGN, CYP2E1, PNMT, HLA-DQB2, TRIM27, PPP1R18, SH2B1, PSMB9, LST1, DDAH2, BTN3A2, ZNF322, CCHCR1, ZSCAN12, KLRG1, PGAP3, UQCC2, VARS2, HLA-DRB5, SULT1A2, PGBD1, ABHD16A, ATXN2L, LEMD2, VWA7, OLFML3, SCRN2, H2BC12, EEF1AKMT3, ARHGAP27, PHTF1, EHMT2, RMI2, M6PR, PFKL, ZSCAN31, AIF1, MRPL10, HLA-DMA, FKRP, ZSCAN23, WHR1, HLA-DRA, ZBTB22, VPS29, HLA-G, HLA-DRB1, NKAPL, HLA-DOA, DHX16, MTG1, HLA-E, HLA-DOB, NEU1, ZSCAN26, PRRT1, MTMR3, ALDH2, ZKSCAN3, UBASH3A, AGER, BTN2A2, INPP5B, DCTN2, HLA-DQA1, MDC1, TUFM, ABT1, GPANK1, BTN3A1, HLA-A, HLA-DQB1, TAP2, PNPO, PRSS16, HSPA1B, BTN3A3, PPP1R14B, NIPSNAP1, HLA-DQA2, BTN2A1, SKAP2, WDR46, CLIC1, GSDMB, SMARCE1, ABCF1, HLA-B, RPS18, SKIC2, GSDMA, C4B, SGF29, KEAP1, HLA-DPA1, ITPR3, HLA-F, RPS26, HMGN4, C4A, ATP23, TCF19, FDFT1, SND1, NOTCH4, TYK2, SLC25A37, CSNK2B, HSD17B8, LY6G5C, SFTA2, ZFP57, MICB, THOC5, OR2H2, DAXX, PPP1R11, MAPKAPK5, CYP21A2, POU5F1, PBX2, MICA, ZNF391, H4C9, DXO, BRD2, RNF39

Column: Table_8.xlsx-Adrenal_Gland-Unnamed_7
Caption: Click here for additional data file
Genes (106): PSORS1C1, SKIC2, DXO, AGER, BTNL2, BTN3A2, HLA-DQA2, PRRT1, BTN3A1, H4C11, SCRN2, CCHCR1, PGAP3, PSORS1C2, C1QTNF6, ZFP57, TAP1, ORMDL3, TYK2, ANKRD52, TRIM31, CDC37, FHL3, HLA-B, RNF39, ATF6B, BLTP1, SH2B1, BTN2A1, FKRP, HLA-A, IZUMO1, GSDMB, PRRC2A, SLC17A1, PPP1R18, UQCC2, HLA-DRB5, AP4B1, SP6, UTP11, MAMSTR, ZNF322, FAM216A, CYP21A2, NOTCH4, TAP2, H2BC8, HMGN4, DDAH2, HLA-C, MICB, PPP1R14B, ZSCAN26, SULT1A2, SUOX, ABT1, ATP6V1G2, HLA-DOB, SF3A3, RPS26, RABEP2, VARS2, BAK1, MTG1, TAGAP, NKAPL, HLA-DQB2, ZSCAN23, LY6G5B, LEMD2, CTSH, FLOT1, TMEM116, C4A, TNXB, APOM, GSDMA, HLA-DQB1, RNF5, PRSS16, DAXX, RMI2, MTMR3, SLC17A3, IER3, NIPSNAP1, HSD17B8, DCLRE1B, RPS18, POLR1H, HLA-DQA1, PNPO, C4B, ITPR3, HLA-G, PHTF1, MICA, PRKD2, SMARCE1, OCA2, GLTP, DHX16, HLA-F, KLRG1, ABHD16A

Column: Table_8.xlsx-Artery_Aorta-Unnamed_1
Caption: Click here for additional data file
Genes (166): HLA-B, HLA-F, SULT1A1, ZFP57, ABT1, CCDC88B, EEF1AKMT3, SKIC2, C4A, KLRG1, NEIL2, PPP1R11, NOTCH4, M6PR, MDC1, PSMB8, POU5F1, THOC5, BTN3A2, BRD2, HLA-DMB, RNF5, CLIC1, NEU1, HSD17B8, ATP23, HLA-DPA1, FHL3, TRIM38, MICB, HLA-DQA2, SULT1A2, PRSS16, PDE4A, PRKD2, BMP8A, ZSCAN23, FKBPL, TAPBP, ZSCAN26, ABHD16A, RNF39, AFF3, GPANK1, LTA, IER3, C4B, HMGA1, ZNF322, BTN3A3, MTMR3, FLOT1, ATP6V1G2, PSORS1C1, HLA-DQB2, MTG1, FUBP1, SH2B1, WDR46, NFKBIL1, SUOX, BTN3A1, LST1, DXO, BLTP1, CYP21A2, TMEM116, CDK5RAP3, MOG, TRIM26, GSDMA, TRIM27, ZNF165, NELFE, LY6G5B, SOCS1, LSM2, MSH5, FKRP, AGER, RPP21, DDX39B, PACSIN3, TUFM, BAK1, DAXX, B3GALT4, ZNF311, LRIG2, LY6G6C, TAP1, OLFML3, CCHCR1, HLA-DQA1, PSORS1C2, ATF6B, LAT, VWA7, UBASH3A, SLC25A37, RBPJ, RPS18, BTN2A2, HLA-C, H2BC15, RMI2, TCF19, HECTD4, PRRC2A, GTF2H4, HLA-DRB5, SND1, SPNS1, MED24, NRM, TRIM39-RPP21, AIF1, LY6G5C, C2, RGL2, BAG6, POLR1H, LEMD2, SCAND3, HMGN4, SCRN2, TSFM, HLA-DRB1, ZSCAN9, PSMB9, WHR1, CELF1, KEAP1, RASIP1, CFB, ZKSCAN3, PPP1R18, SGF29, NIPSNAP1, NUPR1, DDAH2, PGAP3, CTSH, HLA-DPB1, UTP11, SMARCE1, HLA-DMA, NCR3, ZNF391, MICA, ZSCAN31, H4C8, HLA-A, RPS26, TAP2, HLA-DQB1, HLA-G, VARS2, DHX16, ALDH2, SBK1, PFKL, INPP5B, HLA-DOB, ABCF1, DDR1

Column: Table_8.xlsx-Artery_Coronary-Unnamed_1
Caption: Click here for additional data file
Genes (81): HLA-DQB2, WHR1, LTA, HLA-DRB5, RNF39, UBASH3A, ZFP57, LY6G5C, SULT1A2, SF3A3, MICB, PRKD2, SKIC2, MTMR9, ATP6V1G2, HLA-DQA1, LY6G5B, HLA-DQB1, POLR1H, SMARCE1, AGER, PSORS1C2, HLA-DRB1, C4A, ABHD16A, HMGN4, ZNF391, TUFM, CENPW, ZSCAN23, BTN2A2, HLA-A, PSORS1C1, ABT1, HLA-C, TAPBP, BTN3A1, MICA, PRSS16, HLA-B, HLA-DQA2, LEMD2, HSD17B8, CYP21A2, BTN3A2, FHL3, FLOT1, ZSCAN31, DHX16, RMI2, UTP11, SPRN, HLA-G, C4B, CTSH, RPS18, PPP1R18, VARS2, ABCF1, TAP2, HLA-DOB, ZNF322, NOTCH4, PPP1R14B, CLIC1, MTG1, INPP5B, NKAPL, ATP23, RPS26, TMEM116, ZSCAN26, HLA-E, ZNF165, GSDMA, HLA-F, CCHCR1, BAG6, PPP1R11, POU5F1, KLRG1

Column: Table_8.xlsx-Artery_Tibial-Unnamed_1
Caption: Click here for additional data file
Genes (204): BRD2, FDFT1, DNAJC4, SND1, ZGLP1, HLA-DOB, PPT2, AIF1, KLRG1, BAK1, PRSS16, LY6G5B, ZKSCAN8, FKBPL, ABT1, ATF6B, ADCY3, HLA-DQB1, COLEC10, DCLRE1B, HLA-DQA2, NEIL2, MED24, RNF39, ALDH2, HLA-B, ZNF311, IER3, DXO, NOTCH4, IP6K3, NTN5, PRRT1, TCF19, SCRN2, HLA-DPA1, CLEC1A, PFKL, SMARCE1, HLA-DPB1, COL11A2, NFATC2IP, INPP5B, TRIM27, ATG13, M6PR, FKRP, BLTP1, AFF3, C4B, SLC1A5, VPS29, SBK1, RGL2, LY6G5C, TAP2, LST1, MOG, HFE, NFKBIL1, LTB, RPS18, MICB, HLA-G, SAPCD1, PBX2, ZSCAN9, BMP8A, RMI2, GABBR1, H4C8, TUFM, ZNF391, NUPR1, FKBP2, BAG6, CCDC88B, HLA-DQB2, NIPSNAP1, ATP6V1G2, UQCC2, PPP1R18, SGF29, DHX16, SULT1A1, CLN3, TSFM, SUOX, MSH5, POU5F1, WDR46, DAXX, TMEM116, HSPA1B, ZNF165, OR2H2, TRIM39-RPP21, SKAP2, ABCF1, VARS2, HLA-DQA1, MDC1, RPP21, AGER, ABHD16A, GTF2H4, H4C9, ATP23, HLA-DRA, MAPK14, HIPK1, GNL1, PPP1R14B, HLA-DMA, HLA-E, NCR3, SCAND3, BTN2A1, FHL3, RPS26, H2BC11, DDX39B, HLA-DRB1, RNF5, SLC25A37, ZNF322, TIPARP, BTN3A3, ZBTB12, IKZF4, SULT1A2, TAPBP, HLA-A, PRKD2, HMGN4, HSPA1L, EEF1AKMT3, ITPR3, PGAP3, BTN3A1, MAGI3, HSD17B8, AP4B1, RBM17, TYK2, TRIM26, HLA-C, CFB, C4A, PSMB9, SKIC2, BTN2A2, ZFP57, PABPC4, GPANK1, LAT, FLOT1, SPNS1, CTSB, MAPKAPK5, WHR1, PPP1R11, OLFML3, LEMD2, TAP1, OXCT2, HOXA3, ZKSCAN3, IL15RA, GSDMA, CENPW, H2BC12, CCHCR1, HLA-DRB5, CYP21A2, NRM, POLR1H, B3GALT4, CENPO, MRPS18B, ASCC2, UTP11, H3C6, CAMSAP2, THOC5, CDK5RAP3, DDR1, ZSCAN12, LIF, HVCN1, ZSCAN23, ZSCAN26, HLA-F, LSM2, CELF1, ZBTB22, NELFE, BTN3A2, CTSH, VPS52, PHTF1, PSORS1C1, PSORS1C2, MICA

Column: Table_8.xlsx-Brain_Amygdala-Unnamed_1
Caption: Click here for additional data file
Genes (47): RPS26, HLA-DQA1, ZSCAN26, ZSCAN31, BAG6, RNF39, SUOX, CYP21A2, SRPK1, ATF6B, HLA-DRB1, PRKD2, HLA-DRB5, TUFM, ZGLP1, C4B, HLA-DMA, BLTP1, MICA, MICB, C4A, TAP2, PSORS1C1, SULT1A2, VARS2, ZNF322, GTF2H4, SULT1A1, BTN3A2, RPS18, TAPBP, HLA-G, POU5F1, HLA-C, HLA-DOB, LY6G5B, LY6G5C, ZNF391, BTN2A1, TCF19, HLA-DQA2, HLA-DQB1, SKIC2, HLA-A, BTN2A2, MTG1, HLA-DQB2

Column: Table_8.xlsx-Brain_Anterior_cingulate_cortex-Unnamed_1
Caption: Click here for additional data file
Genes (66): HLA-A, MED24, TAP2, HLA-DRB5, MAMSTR, MUC21, BATF3, CDK5RAP3, SULT1A1, NELFE, SULT1A2, MICA, HLA-DOB, ZGLP1, C4B, ZKSCAN8, NOTCH4, BTNL2, SRPK1, HLA-B, AFF3, MTG1, HLA-C, ZNF322, MICB, HLA-DQB2, C4A, BTN3A1, BRD2, HLA-DQA2, ZNF391, GABBR1, GTF2H4, TCF19, HLA-F, BTN3A2, CTRB2, HLA-DRA, HLA-DQA1, ZSCAN23, PNPO, ZSCAN26, PRKD2, VARS2, RPS18, LY6G5B, CYP21A2, LEMD2, ZSCAN31, BAG6, PPP1R18, TUFM, HLA-DQB1, NTN5, LY6G5C, SUOX, PSORS1C1, RPS26, RMI2, POLR1H, BTN2A2, SKIC2, RNF39, LST1, POU5F1, HLA-DRB1

Column: Table_8.xlsx-Brain_Caudate_basal_ganglia-Unnamed_1
Caption: Click here for additional data file
Genes (107): KLRG1, H2BC5, ASCC2, RPS6KA4, LEMD2, CBX1, LY6G5C, COL11A2, DXO, TCF19, HLA-DQA2, MICA, SULT1A1, ZSCAN23, BTN3A2, DDAH2, ZKSCAN3, BTNL2, GTF2H4, ATF6B, FUT2, SRPK1, RNF39, BATF3, EHMT2, TAP2, ZKSCAN8, ATP6V1G2, SFTA2, VARS2, H1-2, AGPAT1, SUOX, ALDH2, CCDC88B, ZNF391, TAPBP, RXRB, GABBR1, BAG6, HLA-A, ABT1, OLFML3, ZNF184, MICB, C4B, NTN5, BCAR1, HLA-C, SKIC2, HLA-B, SULT1A2, PSORS1C1, HLA-DQB2, AFF3, FLOT1, CCHCR1, RPS26, AGER, HLA-DOB, BLTP1, RPS18, ABHD16A, HLA-DRB1, CDK5RAP3, H2AC6, INPP5B, PGBD1, C4A, LY6G6C, DHX16, HLA-DMA, PHTF1, CD226, NAA25, ZSCAN31, LY6G5B, NOTCH4, HLA-DQB1, ITPR3, ZSCAN26, HLA-DRA, HLA-DRB5, POLR1H, ZGLP1, BTN2A1, POU5F1, PPT2, H2BC12, ZNF322, RMI2, TRIM26, CYP21A2, MAMSTR, BTN3A1, MPIG6B, HLA-DPB1, VARS1, CTSH, BTN2A2, BAK1, NRM, OR2H2, VPS29, TUFM, HLA-DQA1, IER3

Column: Table_8.xlsx-Brain_Cerebellar_Hemisphere-Unnamed_1
Caption: Click here for additional data file
Genes (121): TRIM26, LY6G5C, HLA-DRB5, LRRC46, CABP7, PTPN22, CTSH, MICA, RXRB, ZGLP1, LTA, ZSCAN9, PHTF1, BTN2A1, ZKSCAN8, NAA25, ZKSCAN3, EHMT2, ZNF322, RMI2, ATP6V1G2, RNF5, M6PR, AFF3, BTN3A2, PSORS1C1, SRPK1, VARS2, EEF1AKMT3, ZSCAN31, FLOT1, MICB, ARHGAP9, KRT24, PGBD1, NUPR1, TAP2, HLA-B, MAL2, HLA-DRB1, RPS18, BRD2, MAPK13, BTN3A3, WHR1, CSNK2B, HLA-DOB, C4A, SKAP2, ZSCAN26, PPP1R11, ALDH2, ZNF391, ATF6B, PRSS16, CDK5RAP3, BCL2L15, CCDC88B, SH2B1, ABCF1, LEMD2, DDR1, GABBR1, POU5F1, HLA-DQB1, FKRP, HLA-F, DXO, BTN2A2, MSH5, AP4B1, MDC1, HLA-DOA, CCN3, ABHD16A, MAGI3, MRPL10, ARHGAP27, RPS26, SULT1A2, BAG6, DDAH2, ASCC2, TAGAP, HLA-DPA1, C4B, PFKL, SLC39A7, SULT1A1, SUOX, HLA-A, HLA-DQA1, BTN3A1, ZSCAN23, MAPK14, HSPA1L, KLRG1, MTMR3, DCLRE1B, HLA-DQA2, HSD17B8, COL11A2, HLA-C, POLR1H, CCHCR1, CYP21A2, HLA-DMA, LY6G5B, TAP1, TYK2, RING1, AGPAT1, NTN5, LY6G6C, HLA-DQB2, SKIC2, HLA-G, AGER, RNF39, TCF19, HLA-DMB

Column: Table_8.xlsx-Brain_Cerebellum-Unnamed_1
Caption: Click here for additional data file
Genes (138): SKIC2, CABP7, BTN3A3, HLA-DPB1, HLA-A, LY6G5C, BTN3A2, HLA-G, RNF39, MAMSTR, FLOT1, ZSCAN9, TCF19, BTN2A2, ZSCAN26, ZNF391, C4B, GTF2H4, UQCC2, HLA-DOB, HLA-DQB1, FKRP, TRIM26, PACSIN3, SLC39A7, PSORS1C1, PPP1R14B, AP4B1, HLA-B, BTN2A1, WDR46, ARHGAP27, TNXB, WHR1, HLA-F, VARS2, TAP2, PFKL, NUPR1, NOTCH4, BTN3A1, HLA-DMA, MICA, ZSCAN23, DAP, HLA-C, POU5F1, RING1, CFB, TAP1, BAG6, ZSCAN31, CLEC16A, LRRC46, SH2B1, DDX39B, RAD1, HLA-DQA2, GABBR1, VPS29, NAA25, DHX16, MAL2, HLA-DRB5, ZGLP1, C4A, MAPKAPK5, HECTD4, RPS26, MAPK14, HLA-DRB1, MRPL10, SULT1A1, M6PR, ABHD16A, RNF5, MDC1, ASCC2, SRPK1, AGER, HLA-DRA, SULT1A2, NRM, HLA-DQA1, RMI2, SACK1E, ATP6V1G2, KLRG1, GPSM3, TYK2, RPS18, PTPN22, PPP1R11, SCGN, LEMD2, DDR1, EEF1AKMT3, POLR1H, HLA-DOA, PGBD1, HLA-DMB, ZSCAN12, HSPA1L, SKAP2, HSD17B8, BCL2L15, HLA-DQB2, PPT2, H2BC12, ARHGAP9, SUOX, MAGI3, CCN3, MICB, PNPO, COL11A2, BTNL2, CCHCR1, ZNF322, PHTF1, PRSS16, CYP21A2, BRD2, MTMR3, LY6G5B, DXO, AFF3, LTA, BAK1, OLFML3, MPIG6B, RXRB, NTN5, ZKSCAN3, DCLRE1B, DDAH2, HLA-DPA1, ZKSCAN8

Column: Table_8.xlsx-Brain_Cortex-Unnamed_1
Caption: Click here for additional data file
Genes (107): HLA-DRB5, LY6G6C, PSORS1C1, ZNF391, SKIC2, RNF39, HLA-DMA, SULT1A2, NAA25, MICA, BAK1, VPS52, AFF3, MAPK14, PRKD2, HLA-DQA1, PSMB8, POLR1H, ZKSCAN3, HLA-DMB, HIPK1, PNPO, DEFB134, TRIM27, DAP, HLA-DQA2, RPS18, LAT, CYP21A2, HLA-DRB1, MDC1, BTN3A2, HSD17B8, CCHCR1, TAP2, C4B, PSMB9, TUFM, GABBR1, HLA-C, OLFML3, PGBD1, SULT1A1, ZSCAN9, ZKSCAN8, ZSCAN23, FAM167A, HLA-DPB1, HLA-DOB, TYK2, NOTCH4, RNF5, ALDH2, HLA-A, LY6G5C, SUOX, FLOT1, DDAH2, ZNF322, BTN3A3, MICB, BTN2A2, WHR1, BAG6, HLA-DPA1, RPS26, SRPK1, LEMD2, PSORS1C2, MTG1, C4A, NTN5, AP4B1, KLRG1, NRM, LY6G5B, BCAR1, SKAP2, HLA-DRA, HLA-DQB2, POU5F1, TCF19, VARS2, RMI2, AGER, HLA-DQB1, MAMSTR, COL11A2, EEF1AKMT3, ZSCAN31, BTN3A1, MAPKAPK5, BMP8A, PPP1R14B, ZNF311, BLTP1, HLA-DOA, DHX16, TAPBP, BTNL2, BRD2, ZSCAN26, ZFP57, CTSH, PRSS16, HLA-B, BATF3

Column: Table_8.xlsx-Brain_Frontal_Cortex_BA9-Unnamed_1
Caption: Click here for additional data file
Genes (90): ZKSCAN3, MAPK14, GTF2H4, C4A, HLA-DMA, ZNF184, DXO, VWA7, PRSS16, SRPK1, NOTCH4, CENPW, ZGLP1, HLA-DPA1, HMGN4, DDAH2, HLA-DQB1, HLA-B, HSD17B8, H2BC12, MICB, MAMSTR, ZKSCAN8, LY6G5C, FKBPL, ZSCAN26, HLA-DPB1, BTN2A1, BAG6, FLOT1, KLRG1, MAPK13, AFF3, BTN3A2, STAT6, ZBTB22, HLA-DQA1, ZNF391, SKAP2, HLA-DRB5, BRD2, ZSCAN31, H1-2, SKIC2, SULT1A2, GABBR1, RNF39, MSH5, TUFM, VARS2, CYP21A2, TCF19, SULT1A1, MICA, LEMD2, ORMDL3, HLA-C, RNF5, BTN2A2, HLA-DRA, RPS18, HLA-DOB, PRKD2, TAP2, SUOX, PNPO, ALDH2, PGBD1, NTN5, ZNF322, SLC41A1, AGER, SLC8B1, CDK5RAP3, MED24, HLA-DRB1, POU5F1, ZSCAN23, HLA-DQA2, TMEM116, RPS26, RMI2, LY6G5B, BATF3, HLA-DOA, BAK1, HLA-A, MTG1, HLA-G, HLA-DQB2

Column: Table_8.xlsx-Brain_Hippocampus-Unnamed_1
Caption: Click here for additional data file
Genes (73): HLA-DMA, SUOX, HLA-DQA1, ALDH2, GABBR1, ZSCAN26, RPS26, FUT2, NOTCH4, RNF39, HLA-DQA2, RPS18, SULT1A1, BTN3A2, SLC35G5, BTN2A2, SKAP2, PSORS1C1, HLA-DQB1, CYP21A2, LY6G5C, PPP1R18, HLA-A, MICB, ZNF322, ZSCAN9, TAPBP, SULT1A2, TCF19, ZNF184, SKIC2, POLR1H, POU5F1, HLA-C, PSORS1C2, HLA-DOB, VARS2, MAMSTR, HLA-DRB1, CCDC88B, C4A, ZSCAN31, ATF6B, SFTA2, SRPK1, HLA-DQB2, HLA-B, ZKSCAN8, BTNL2, FLOT1, CDK5RAP3, BAG6, ZSCAN23, TAP2, BAK1, TUFM, MTG1, BMP8A, FKRP, ZKSCAN3, PRKD2, HLA-DRB5, BRD2, LY6G5B, VPS29, C4B, TNF, MED24, MICA, ZSCAN16, COL11A2, SCAND3, RMI2

Column: Table_8.xlsx-Brain_Hypothalamus-Unnamed_1
Caption: Click here for additional data file
Genes (67): BTN3A2, MAMSTR, POU5F1, SULT1A1, ZNF391, HLA-DQB2, VARS2, MTMR3, HLA-G, HLA-DQA1, KLRG1, PGAP3, H1-2, HLA-DOB, C4A, ZSCAN23, BRIX1, TCF19, HLA-C, RPS18, ALDH2, HLA-DRB5, BAG6, NOTCH4, TAP2, ZKSCAN3, C4B, HLA-DRB1, PRKD2, LY6G5C, BTN3A1, SKIC2, RMI2, ZNF322, POLR1H, MICB, HLA-B, TUFM, DDAH2, HLA-A, ZGLP1, ZSCAN26, SUOX, HLA-DQA2, LY6G5B, NTN5, HLA-DQB1, RNF39, MICA, FHL3, IER3, PPP1R14B, ZSCAN31, CYP21A2, FKRP, LEMD2, BTN2A2, SULT1A2, DHX16, RPS26, BTNL2, SFTA2, DXO, DDR1, PSORS1C1, MTG1, ATP2A1

Column: Table_8.xlsx-Brain_Nucleus_accumbens_basal_g-Unnamed_1
Caption: Click here for additional data file
Genes (105): ZGLP1, BTN2A1, SULT1A1, MICA, HLA-DOA, LAT, GPSM3, PPP1R14B, FUT2, BBS7, COL11A2, ATP6V1G2, BTN3A1, H1-2, TCF19, HLA-DQA1, HLA-DQA2, SKAP2, HLA-DRB1, CYP21A2, C4A, RNF39, HSD17B8, ZKSCAN3, LY6G6C, MTG1, PSMB9, ZSCAN9, HLA-DQB2, POLR1H, HLA-DPB1, ATF6B, HSPA1L, HLA-DQB1, HLA-DOB, ALDH2, C4B, ZSCAN31, HLA-DRA, POU5F1, BAG6, ZNF184, LY6G5C, TUFM, C2, BTNL2, CCHCR1, HLA-B, TMEM116, PTPN2, CTSH, ZKSCAN8, HLA-G, HLA-DRB5, CSNK2B, BTN3A2, ZSCAN26, MPIG6B, BAK1, VARS2, HLA-A, TAP2, KLRG1, ZNF391, CCDC88B, BTN2A2, FLOT1, HLA-C, ZSCAN23, ABHD16A, SKIC2, GABBR1, EHMT2, RPS18, PRSS16, BLTP1, ENTPD4, LY6G5B, SULT1A2, NOTCH4, HLA-F, SFTA2, DXO, MED24, PSORS1C1, RPS26, HLA-DMA, AGER, BATF3, ASCC2, CDK5RAP3, BRD2, AFF3, SRPK1, RMI2, SUOX, GTF2H4, TAPBP, LEMD2, ZNF322, MAMSTR, NTN5, OR2H2, PGBD1, NAA25

Column: Table_8.xlsx-Brain_Putamen_basal_ganglia-Unnamed_1
Caption: Click here for additional data file
Genes (85): SFTA2, FUT2, CFB, ZSCAN31, FAM167A, HLA-DRB1, BTN3A2, CTSH, HLA-C, CCDC88B, GABBR1, CYP21A2, ZSCAN26, NTN5, KLRG1, RPS18, RNF39, HLA-B, SUOX, COL11A2, RBM17, HSPA1L, MSH5, TRIM39, NAA25, DHX16, TMEM116, MICA, HLA-DQA1, TCF19, HLA-DPB1, NOTCH4, ZNF322, GRM4, RMI2, NIPSNAP1, BTN2A2, FLOT1, BAG6, LAT, SULT1A2, SRPK1, ZSCAN23, H1-2, TUFM, MAMSTR, TAPBP, DXO, ERBB3, C4B, ALDH2, HLA-DOB, MTG1, ATP6V1G2, HLA-A, CCHCR1, SKIC2, LY6G5C, SULT1A1, ZKSCAN8, HLA-DQB1, TRIM26, H2BC5, HLA-DRB5, RPS26, ZKSCAN3, FKRP, BCAR1, LY6G5B, VARS2, AGER, GTF2H4, EHMT2, ATAT1, LEMD2, C4A, PSORS1C1, HLA-DQA2, MICB, HLA-DQB2, HLA-DMA, ZNF391, TAP2, POU5F1, ZGLP1

Column: Table_8.xlsx-Brain_Spinal_cord_cervical_c-1-Unnamed_1
Caption: Click here for additional data file
Genes (57): SFTA2, ASCC2, HLA-B, COL11A2, HLA-DQB2, RPS18, HLA-DRB1, GNL1, ZNF391, HLA-A, ZSCAN23, FKRP, RNF5, POU5F1, HLA-DQB1, C4A, MTG1, ZSCAN26, PGAP3, RNF39, AGER, CCHCR1, ZSCAN31, SKIC2, BTN3A2, HLA-DQA2, MICA, TUFM, PGBD1, HLA-DRB5, TCF19, NTN5, SULT1A1, BTN2A1, ATF6B, GLTP, SEC14L6, RPS26, SUOX, BAK1, HLA-DOB, VARS2, MAMSTR, HLA-G, BMP8A, ZNF322, HLA-DQA1, LY6G5C, TRIM26, MUCL3, SCAND3, SULT1A2, TAP2, WHR1, OLFML3, PSORS1C1, HLA-C

Column: Table_8.xlsx-Brain_Substantia_nigra-Unnamed_1
Caption: Click here for additional data file
Genes (47): RNF39, SFTA2, TCF19, HLA-DQA1, LY6G5C, HLA-DQA2, RPP21, VARS2, TRIM39-RPP21, HLA-A, BTN2A1, SCRN2, ZSCAN31, PNPO, CTSH, RPS26, HLA-C, SKIC2, RPS18, BAK1, ZKSCAN8, HLA-B, HLA-DQB2, ZSCAN26, PPP1R14B, NOTCH4, MICA, DDR1, HLA-DOB, POU5F1, CDK5RAP3, SULT1A2, PSORS1C1, NTN5, SYNGAP1, ZNF322, FLOT1, ZSCAN23, HLA-DQB1, HLA-DRB1, SUOX, DNAH1, BTN3A2, FKRP, C4A, HLA-DRB5, POLR1H

Column: Table_8.xlsx-Breast_Mammary-Unnamed_1
Caption: Click here for additional data file
Genes (133): SMARCE1, TUFM, CYP21A2, DXO, BTN3A3, HECTD4, RMI2, HLA-E, HLA-DRB5, FHL3, MICA, ORMDL3, BTN2A2, OLFML3, PNPO, GSDMB, B3GALT4, PRKD2, RPS26, BLTP1, ABHD16A, BTN3A1, ZSCAN26, HLA-B, HLA-C, ATP23, TAPBP, SULT1A1, NOTCH4, ZKSCAN3, ALDH2, BAG6, RNF5, VWA7, HLA-DPA1, SKIC2, SH2B1, HLA-DQB1, HLA-DQB2, ABCF1, PSORS1C2, MAPKAPK5, TRIM38, SLC25A37, SFTA2, ZNF322, ZSCAN31, FLOT1, MICB, HLA-DQA2, MTG1, DHX16, C4A, M6PR, FUT2, HLA-DQA1, SUOX, MTMR3, TYK2, WHR1, MSH5, PSMB9, MRPL10, PGBD1, WDR46, VPS29, PABPC4, HLA-G, CSNK2B, HLA-A, SGF29, AP4B1, ITPR3, LST1, TCF19, PSORS1C1, CDK5RAP3, ATF6B, DDX39B, PRRT1, DAXX, LEMD2, CLEC16A, HIPK1, SULT1A2, KIFC1, ZSCAN12, FKRP, LY6G5B, ZNF165, TAP2, KLRG1, POU5F1, BTN3A2, UBASH3A, RPS18, ABT1, HSD17B8, H2BC12, AGER, HSPA1B, HLA-F, HLA-DRB1, PPP1R18, HLA-DOB, IL27, ZSCAN23, ZNF311, VARS2, POLR1H, GSDMA, UBD, GTF2H4, C6orf47, BAK1, NELFE, C6orf15, ATP6V1G2, HMGN4, COL11A2, PRSS16, BTN2A1, LY6G5C, NFATC2IP, C4B, ZFP57, UQCC2, CCHCR1, HLA-DRA, ATG13, PFKL, C2, ZNF391

Column: Table_8.xlsx-Cells_EBV-transformed_lymphocyt-Unnamed_1
Caption: Click here for additional data file
Genes (114): CLEC16A, ALDH2, SPNS1, PPP1R18, DAXX, BTN3A2, ATP6V1G2, H4C2, IKZF4, HLA-DQA1, SKIC2, CDK5RAP3, TUFM, LEMD2, UQCC2, SULT1A1, C4A, PSMB8, TBC1D4, TCF19, HLA-C, DDAH2, C4B, HLA-F, GSDMA, ATP23, HLA-G, SH2B1, PNPO, ITPR3, CCHCR1, GSDMB, HLA-DRB1, ABT1, HLA-DQB1, NFATC2IP, ZNF322, MICB, HSD17B8, MTMR3, MAN1B1, HLA-DQA2, AIF1, PPT2, PFKL, IKZF3, NOTCH4, FUT2, SUOX, PRR15L, RASGRP1, B3GALT4, ORMDL3, RING1, MAPKAPK5, DPP7, RPS18, HLA-A, HLA-B, SLC25A37, PFKFB3, NCR3, RMI2, IL27, UBASH3A, SPRN, ATG13, TYK2, SGF29, C2, VARS2, HLA-DOB, PRKD2, TAP2, LY6G5B, AGER, MTG1, NIPSNAP1, WDR46, HLA-DQB2, INPP5B, HLA-DPA1, PSMB9, RNF5, KIFC1, SMARCE1, ASCC2, BTN3A1, SF3A3, NELFE, RPS26, HECTD4, GTF2H4, ZSCAN23, M6PR, POLR1H, HLA-DRB5, BAK1, ATF6B, COL11A2, FKRP, MICA, SOCS1, DXO, ZFP57, ZMAT5, VPS29, KLRG1, TAPBP, SULT1A2, MRPL10, POU5F1, CTSH, TRIM38

Column: Table_8.xlsx-Colon_Sigmoid-Unnamed_1
Caption: Click here for additional data file
Genes (139): SH2B1, ZKSCAN3, ABT1, WHR1, POLR1H, HLA-DQA2, PPP1R14B, TRIM38, PFKL, BTN3A3, HLA-DQA1, SGF29, ZNF165, INPP5B, AGPAT1, HLA-DMA, PNPO, RIN3, ZNF322, HECTD4, NOTCH4, HMGN4, VARS2, FKRP, PSORS1C2, DDR1, IP6K3, CYP21A2, ATF6B, RNF5, SUOX, PLEKHM1, RPS18, SULT1A2, HLA-DRB5, TUFM, RMI2, DXO, ZSCAN23, C4B, HLA-G, OLFML3, EIF5A, THOC5, SULT1A1, RGL2, PBX2, LEMD2, ATP6V1G2, GLTP, MRPS18B, BRD2, HLA-DQB1, LY6G5C, PRKD2, ATP23, PSORS1C1, POU5F1, C4A, TAPBP, PGBD1, CBX1, BTN3A1, ABCF1, TRIM39-RPP21, PABPC4, OR2H2, H4C9, MICA, TAP2, RPP21, TCF19, ZNF311, HLA-C, UQCC2, HLA-E, PRSS16, BAK1, ALDH2, LAT, TMEM116, NTN5, MICB, LIF, GTF2H4, HLA-DQB2, CFDP1, NRM, NIPSNAP1, MAMSTR, PSMB9, SND1, ZNF391, NELFE, CDK5RAP3, MSH5, TRIM26, ZSCAN26, HLA-DRB1, AGER, CNPY4, TAP1, CTSH, TRIM27, HLA-A, BAG6, KLRG1, ITPR3, HLA-DOB, PPP1R11, ZSCAN31, HSD17B8, WDR46, LY6G5B, MTMR9, GPANK1, ZFP57, CCHCR1, H2BC12, SMARCE1, MTMR3, VARS1, CFAP57, SCRN2, RASIP1, BTN3A2, FLOT1, EEF1AKMT3, CSNK2B, BMP8A, TYK2, HLA-B, RNF39, RPS26, BTN2A2, HLA-F, GSDMA, SKIC2, BTNL2
